Source: Rummagene, which extracts columns of genes from supplementary tables. Genes are given as human symbols even where the study used another organism, and not in the table's order.

Genes (7): RPS18 RPS19 RPS21 RPS23 RPS24 RPS25 RPS26
Column: jm5c00538_si_001.pdf-1-Unnamed_0

Paper: PMC12207585
